Paper: PMC4306731
Gene lists read by software from the paper's tables and supplementary files (Rummagene). Names were converted to human gene symbols, whatever the organism studied; row order is not kept.

Column: 10875_2014_Article_114.nxml--Gene_Symbol
Caption: interval none of the other genes are so obviously connected to the phenotype (Table **1**)  Genes in the deleted interval on chromosome 9, with Gene Ontology (GO;([24, 25]) biological process and function annotation, as well as associated phenotypes in Online Medelian Inheritance in Man (OMIM; http://omim.org/)DDX11L5WASH1FAM138CFOXD4CBWD1C9orf166Dock8KANK1
Genes (5): FOXD4 FAM163B KANK1 WASHC1 ZNG1A
